Paper: PMC12044672
Gene lists read by software from the paper's tables and supplementary files (Rummagene). Names were converted to human gene symbols, whatever the organism studied; row order is not kept.

Column: CAS-116-1375-s002.xlsx-Sheet1-Unnamed_12
Genes (405): ABCB1 ABCC1 ABL1 ACE ACHE ACSM1 ADA ADCY6 ADORA2A ADRA1A ADRA2A ADRB1 ADRB2 AGTR1 AHR AKR1B1 AKR1C1 AKT1 AKT2 AKT3 ALDH2 ALK ALOX5 ALOX5AP APP AR ATG4A ATM ATP1A1 ATP4A ATP5F1A ATR AURKA AURKB AVPR2 AXL BACE1 BAK1 BCHE BCL2 BCL2L1 BDNF BIRC5 BRAF BRD2 BRD4 BTK CA1 CA2 CA7 CACNA1B CACNA1C CACNA1G CACNA1S CACNA2D1 CAPN1 CASP1 CASP3 CASR CAT CCND1 CCR5 CDA CDC42 CDC7 CDK1 CDK12 CDK4 CDK6 CDK7 CDK8 CDK9 CDKN1B CENPE CETP CFTR CHEK1 CHIA CHRM1 CHRM2 CHRM3 CHRNA1 CHRNA2 CHRNA3 CHRNA7 CLCN2 CNR1 CNR2 COMT CRBN CSF1R CSK CSNK1E CSNK2B CTNNB1 CTSK CXCR4 CYP11B1 CYP17A1 CYP19A1 CYP1A2 CYP3A4 CYSLTR1 DBH DCTPP1 DDC DGAT1 DHFR DHODH DNMT1 DPP4 DPYD DRD2 DRD3 EDNRA EGFR EGLN1 EHMT2 ELANE ENOX2 EPAS1 EPHX2 ERBB2 ERBB4 ERN1 ESR1 ESR2 EZH2 F10 F2 F2R FAAH FASN FCGR1A FDPS FFAR1 FGFR1 FGFR3 FGFR4 FLT3 FLT4 FNTA GAA GABRA1 GBF1 GCK GGCX GH1 GHSR GLS GNRHR GPR119 GRIA1 GRIN1 GRIN2A GRIN3A GRM2 GRM5 GSK3B GUCY1A2 GUSB H2AX HBA1 HBB HCAR2 HCAR3 HCN1 HDAC1 HDAC2 HDAC6 HDAC8 HIF1A HMGCR HPN HPRT1 HRH1 HRH4 HSD11B1 HSP90AB1 HSPA2 HTR1A HTR1B HTR2A HTR2C HTR3A HTR4 IDH1 IDH2 IDO1 IFNA1 IGF1R IL10 IL4 IL6 IMPDH2 INS ITGAV ITK JAK1 JAK2 JAK3 KCNH2 KCNJ8 KCNMA1 KCNN4 KCNQ2 KDM1A KDM2A KDR KIF11 KIT LCK LDHA LPAR1 LYN MAOA MAOB MAP2K1 MAP3K5 MAPK11 MAPK14 MAPK3 MAPK8 MCL1 MDM2 MET METAP1 METAP2 MGMT MKNK2 MME MMP1 MMP9 MPC1 MPL MPO MST1R MTNR1A MTOR MYH7 NAMPT NFE2L2 NFKB1 NISCH NLRP3 NOS1 NOS2 NOX4 NOXO1 NPR2 NR1H3 NR1H4 NR3C1 NR3C2 NT5C2 NT5C3A NT5E NTRK3 ODC1 OPRD1 OPRL1 OPRM1 P2RY12 PAK4 PARP1 PBK PCOLCE PDE10A PDE3A PDE4A PDE4B PDE4D PDE5A PDGFRA PDGFRB PDK1 PDK2 PDPK1 PFKFB3 PGR PIK3CA PIK3CB PIK3CD PIK3CG PIM1 PIM3 PLA2G1B PLA2G2A PLA2G4A PLA2G5 PLA2G7 PLAT PLAU PLG PLK1 POLA1 POLB PORCN PPARA PPARD PPARG PPP3CC PRKAA1 PRKCB PRKCE PRKDC PRMT5 PRMT6 PRSS1 PSMD1 PTAFR PTGER1 PTGER2 PTGS1 PTGS2 PTK2 PTP4A3 PYGL RAC1 RAF1 RARB RARG REN RET RIPK1 ROCK1 ROCK2 RORB RORC RPS6KB1 RRM1 RXRA S100A9 S1PR5 SCD SCN10A SCN1A SCN5A SCNN1A SERPINE1 SIGMAR1 SIRT1 SIRT2 SIRT5 SLC12A1 SLC12A3 SLC16A7 SLC18A2 SLC22A11 SLC2A1 SLC5A2 SLC6A1 SLC6A2 SLC6A3 SLC6A4 SMO SOAT1 SPHK2 SRC SRD5A1 STAT3 STING1 SYK TACR1 TAS1R2 TBXA2R TBXAS1 TDO2 TERT TGFBR1 THRA TLR7 TLR8 TNF TNFRSF10A TNIK TNKS TOP1 TOP2A TP53 TPH1 TPSAB1 TRPC5 TRPM3 TRPV1 TTK TUBB TUBB4B TXN TXNRD1 TYMP TYMS TYR TYRO3 UCHL5 UGT1A1 ULK1 VCP VDAC2 VDR WEE1 XDH XIAP XPO1 YAP1
